Paper: PMC9503759
Gene lists read by software from the paper's tables and supplementary files (Rummagene). Names were converted to human gene symbols, whatever the organism studied; row order is not kept.

Column: toxics-10-00535.nxml--Genes
Caption: were calculated using the 2−ΔΔCt method. The primer sequence of genes were shown in **Table 1**  List of PCR primersTRAILReverseBCL-6FOXO3CASP3CASP8GAPDH
Genes (6): CASP3, GAPDH, TNFSF10, FOXO3, BCL6, CASP8
